Paper: PMC5966259
Source: Rummagene, which extracts columns of genes from supplementary tables. Genes are given as human symbols even where the study used another organism, and not in the table's order.

Column: oncotarget-09-24457-s002.xls-Sheet1-Unnamed_1
Caption: transfected with a negative control or miR-200b mimic (>1.5-fold, P < 0.05; Figure 3A, **Supplementary Table 2**)
Genes (459): ABCA7, ABCB9, ACTR3C, ACVR1C, ADAM19, ADAM8, ADAP1, ADCK1, ADGRG1, ADGRG6, ADTRP, AFP, AIF1L, ALDH1A3, ALS2CL, AMPD3, ANK3, ANKDD1A, ANKEF1, ANKRD33B, ANO9, ANXA3, ANXA8L1, AOX1, AP1S2, AP1S3, AREG, ARHGAP4, ARHGEF16, ARHGEF28, ARHGEF35, ARHGEF5, ARID3B, ARL14, ARSF, ASB2, ATF3, ATP9A, BAIAP2L1, BCHE, BCL9L, BEX2, BIK, BNC2, BSPRY, BTF3L4, C10orf95, C11orf52, C1orf226, C2orf15, C6orf132, C8orf48, CA11, CALB1, CAP2, CAPN5, CARD6, CARMIL1, CASP10, CBLN2, CCDC120, CCDC24, CCDC80, CCNA1, CCNC, CD14, CD70, CD82, CD96, CDA, CDC42BPG, CDH4, CDKN1C, CDS1, CELA3B, CEND1, CFH, CFHR3, CFL2, CHAC1, CHMP4C, CHST2, CILK1, CISH, CKMT1A, CLDN4, CLIP2, CMTM4, CMTM8, CNTNAP1, COL8A1, CPED1, CPT1B, CRIP3, CRLF1, CRYBG2, CTAGE4, CTSC, CXCL1, CXCL2, CXCL6, CXCL8, DCLK1, DCLK3, DDIT4, DDX10, DENND3, DHDH, DMKN, DMTN, DNHD1, DSP, DST, ECM1, EFEMP1, EHD3, ELF3, ELOVL7, ENTPD2, ENTPD8, EPB41L5, EPCAM, EPS8L2, ERBB3, ERMP1, ERV3-1, ESRP2, ETNK2, EVI2A, EXOC5, EXPH5, EYS, F11R, F3, FA2H, FAAH2, FAAP20, FAHD1, FAM241B, FBXO2, FERMT1, FGD4, FGD6, FGFR1OP2, FHIP1A, FNDC11, FOSB, FOXA2, FOXF1, FRAS1, FRMD4B, FSD1L, FUT1, GABBR2, GABRP, GALNT3, GASK1B, GCHFR, GIT2, GLIPR1, GNAS, GOLT1A, GPR162, GPX2, GRB10, GRB14, GRB7, GRK5, GRPR, GSE1, GXYLT2, H2BC12, H2BC14, H3C10, HAS2, HAS3, HES2, HID1, HMOX1, HOXB9, HOXD1, HRK, HTRA1, HYI, ID2, ID3, IGF2, IGF2BP3, IGFBP4, IGFBP6, IKZF2, IL11, IL11RA, IL23A, IL6R, IL7, IMPA2, INPP4B, INSIG1, ITGB3, ITGB4, ITGB8, ITPR2, JUP, KANK1, KAZALD1, KCNAB1, KCNK1, KIF1B, KLC3, KLF11, KPNA7, KRT13, KRT15, KRT18, KRT19, KRT34, KRT7, KRT8, KRT83, KRTAP2-3, L3HYPDH, LAMA4, LAMB3, LAMC2, LCK, LCP1, LDLR, LHX1, LIN7A, LLGL2, LMO2, LMTK1, LOXL3, LPAR2, LSR, LTBP1, LTC4S, MAGEB2, MAP7, MAPK13, MARVELD2, MCRIP1, MDFI, MIA2, MISP, MITF, MMP1, MOXD1, MPP1, MPP4, MPZL2, MPZL3, MRAP2, MSMP, MST1R, MT1F, MYB, MYH11, MYO10, MYO1D, MYO5C, MYO7A, MYZAP, NAMPT, NAPEPLD, NAV1, NCF2, NEDD4L, NEK10, NGEF, NHSL3, NIPAL4, NOG, NOX4, NOXA1, NR6A1, NRGN, NRIP3, NRL, NT5M, NUDT14, NXPH4, ODAD2, OPRL1, OR4X2, OSTM1, P2RY1, P3H2, PADI1, PARD6B, PATJ, PATL2, PCSK9, PDE1C, PDE5A, PDGFB, PEG10, PHACTR1, PHEX, PIERCE2, PIK3CG, PINK1, PKIA, PKP2, PKP3, PLAC1, PLAU, PLCB1, PLCB4, PLCD3, PMCH, PPL, PPM1F, PPP1R9A, PREX1, PRICKLE1, PROC, PRR5L, PRRG2, PRSS16, PRSS8, PSD4, PTN, PTPMT1, PTPN6, PTPRH, PYCR1, QKI, RAB17, RAB22A, RAB27B, RAB31, RALGPS1, RAP2B, RCBTB2, RDM1, RECK, RGL3, RHOD, RHOF, RINL, RIPK4, RLN1, RLN2, RRM2, RTN4R, RUNX2, S100A14, S100P, S1PR3, SACK1B, SAMD3, SAMD5, SAMD9L, SASH1, SBK1, SCG5, SCNN1A, SEMA3D, SEMA7A, SERINC2, SERPINA10, SERPINB7, SETBP1, SFN, SH2D3A, SHCBP1, SIGIRR, SIRPA, SLC15A1, SLC22A4, SLC26A2, SLC35A2, SLC35B4, SLC3A1, SLC4A3, SLC68A1, SLC6A9, SLC7A5, SLC9A6, SLCO1B3, SLF2, SMPD3, SMPDL3B, SOX21, SPAG1, SPHK1, SPINT1, SPINT2, SPMAP2L, SPNS2, SPOCD1, SPOCK3, SRPX2, ST3GAL2, STEAP1, STEAP1B, STK17B, STK32C, STKLD1, SYDE1, SYNE1, SYNPO, SYNRG, SYT1, SYT11, SYTL1, TAF1B, TASOR, TCF7, TECPR1, TENM2, TERT, TEX19, TGFBI, TIGD3, TLR3, TMCC3, TMEFF2, TMEM139, TMEM158, TMEM237, TMEM45A, TMEM71, TNFRSF21, TNFSF9, TNS4, TPD52L1, TPMT, TRANK1, TRIM22, TRIM47, TSPAN1, TTLL1, UCHL1, ULBP1, UNC13D, UPP1, VDR, VEGFA, VGLL3, VSTM1, VSTM2A, WFDC2, WLS, WNK4, WNT7B, WWC1, ZBED2, ZCCHC7, ZDHHC23, ZEB1, ZEB2, ZNF165, ZNF365, ZNF385B, ZNF503, ZNF91

Column: oncotarget-09-24457-s003.xls-Sheet1-Unnamed_1
Caption: identified a series of 551 probe sets corresponding to 509 unique genes (Figure 4A, **Supplementary Table 3**)
Genes (452): ABCA1, ABCC6, ABHD3, ACSL3, ACTG1, ADAM19, ADAM8, ADAMTS13, ADARB1, ADAT3, ADRB2, ADSS1, AFAP1L1, AGAP3, AHCYL2, AHR, ALDH4A1, ALS2CL, AMN1, ANGPTL4, ANKRD33B, ANXA3, ARHGAP17, ARHGDIA, ARHGEF28, ASB1, ASB2, ASPH, ATF3, ATP5MJ, ATP5MK, BACE2, BBC3, BCAP31, BCAR3, BCL9L, BFSP1, BID, BIRC3, BIRC5, BMPR2, BNIP2, BRCC3, C12orf75, C1QTNF6, C1R, C5orf15, C6orf141, CALB1, CALD1, CALHM2, CAPN15, CARD10, CASC3, CASP9, CCDC136, CCDC146, CCDC167, CCDC88C, CCN1, CD109, CD302, CD44, CD58, CD59, CDA, CDC27, CDIN1, CDKN1C, CDKN2A, CDR2L, CENPP, CEP170, CEP72, CFAP97, CFL2, CHD2, CLDN10, CLDN4, CLN8, COL12A1, COL5A2, COL6A1, CORO1A, COXFA4, CRLF1, CRYZ, CSF2, CTNNB1, CXCL1, CXCL2, CXCL3, DAB2, DARS1, DBNDD2, DCP2, DCUN1D4, DDIT3, DERA, DLX2, DNAJA2, DPYD, DRC12, DRG1, DUSP1, DUSP11, DUSP18, DUSP5, EDN1, EFNA1, EFNB3, EIF4A2, ELF3, EPCAM, ERRFI1, EXOC6, F3, FAM204A, FAM76B, FBRSL1, FCHSD2, FERMT1, FLNB, FMNL2, FOS, FOXA2, FOXD1, FOXO3, FRMD4A, FST, FUT1, FYCO1, GALNT14, GATA6, GFPT2, GJA3, GNA11, GNG11, GNL1, GNL3, GOLGA7, GOLM1, GPI, GRB10, GRIN1, GRIN2C, GSN, GTF3C3, H1-3, H1-5, H2AC13, H2AC15, H2AC17, H2AC20, H2BC12, H2BC18, H2BC3, H2BC9, H3C10, H3C11, H3C15, H3C4, H3C7, H3C8, H4C11, H4C12, H4C3, H4C5, H4C6, H4C8, HAS2, HBP1, HEATR5A, HES4, HIF1A, HLA-F, HLA-G, HMGCS1, HNRNPU, HS2ST1, HSP90B1, HYI, HYPK, ICAM1, IDI1, IFI44L, IFIT2, IFITM2, IFNGR1, IFRD1, IFT43, IGBP1, IGFBP3, IGFBP4, IL1RAPL1, IL23A, ILRUN, IMPA2, INHBA, IPO7, IQCE, IQCJ-SCHIP1, IRS2, ISG20, ITGA10, ITGA6, ITGAV, ITGB4, JAG1, JUP, KCNMA1, KCNN4, KDM4C, KHNYN, KLF9, KLHL5, KRT15, KRT18, KRT19, LAMA4, LAPTM5, LEPROT, LIF, LOX, LPAR2, LRPPRC, LRRC9, LTB, MAGEB2, MAP3K20, MBP, MED18, MGLL, MICOS10, MISP, MITF, MMP1, MPLKIP, MRPS24, MSI2, MST1, MT-ND6, MTSS2, MTX2, MVP, MYC, MYO7A, NAMPT, NAV3, NBN, NCAPH, NDUFB1, NEDD4L, NFKBIL1, NFU1, NID1, NMRK1, NOA1, NQO2, NT5E, NTNG2, NUAK2, NUDT1, NUMB, NUP155, NUPR1, OAF, OAS2, OLA1, ORAI3, ORC4, PADI1, PAPSS2, PARD6B, PCNX4, PCSK9, PDE5A, PEX7, PHGDH, PIGL, PIGT, PIGZ, PKD2, PLA2G4A, PLAT, PLAU, PLK2, POLR1D, PPIL6, PPM1J, PPM1N, PPP1R12B, PPP1R14B, PPP1R18, PRDX6, PRSS23, PSG9, PSMA7, PSMB9, PSMD2, PTGER4, PTGR1, PTHLH, QKI, RAB26, RABEP2, RAC2, RAD50, RAP1GDS1, RAPGEF6, RASD1, RBM10, RBM44, RBM8A, RDX, REEP6, RELB, RELCH, RESF1, RGCC, RIC1, RICTOR, RINL, RIPK4, RNF207, RPP38, RSL24D1, RXRA, S100A4, SAMD3, SAR1A, SASH1, SAV1, SCAI, SCARA3, SCHIP1, SDHAF4, SELENOT, SEMA3C, SEPHS1, SERPINB1, SERTAD2, SEZ6L2, SF3B6, SH2D3A, SH3GLB2, SH3PXD2A, SIDT2, SIRT5, SLBP, SLC14A1, SLC25A35, SLC25A6, SLC35B3, SLC35E2B, SLC38A1, SLC67A1, SLCO4A1, SLFN11, SLITRK6, SMG1, SMIM1, SMIM5, SNN, SNURF, SORT1, SPANXN4, SRD5A1, SSPN, SSU72, ST3GAL2, ST3GAL6, STAT6, STC2, STX17, STX8, SULF2, SUN1, SUSD6, SUZ12, SVBP, SYNCRIP, SYS1, TACSTD2, TAF3, TAP1, TBL1XR1, TCEAL9, TCN1, TECPR1, TGFBI, TGFBR2, TGOLN2, THOC6, TIMP2, TLE4, TMC4, TMC6, TMEM135, TMEM143, TMEM171, TMEM191B, TMEM25, TMEM38A, TMEM50A, TNFAIP3, TNFRSF11B, TNFSF10, TNFSF12, TNS4, TRAK1, TRAPPC10, TRIM22, TRMT5, TSPAN1, TST, TSTD1, TTC12, TTC7A, TXNIP, TXNRD1, U2AF2, UBE2Q1, UBXN1, UGGT2, UTP14C, VAMP5, VAPB, VCP, VEGFA, VSIG10L, VSTM1, VWA5B1, WASF3, WASHC5, WBP11, WDR45, WLS, WSB2, XBP1, XPOT, YBX3, ZC3H12A, ZEB1, ZFAND1, ZFP36L2, ZNF175, ZNF250, ZNF316, ZNF438, ZNF571, ZNF577
